Paper: PMC8618429
Gene lists read by software from the paper's tables and supplementary files (Rummagene). Names were converted to human gene symbols, whatever the organism studied; row order is not kept.

Column: toxins-13-00755.nxml--Strain_Name_in_This_Study; toxins-13-00755.nxml--Strains_Names_in_NCBI_Database
Caption: The stx1 gene was identified in 26/366 (S1 to S26) S. flexneri isolates (**Table 1**)  stx1 positive S. flexneri strains and associated demographic dataS1S2S3S4S5S6S7S8S9S10S11S12S13S14S15S16S17S18S19S20S21S22S23S24S25S26
Genes (14): RPS20, RPS26, RPS13, RPS5, PSMD1, RPS18, RPS17, RPS23, RPS16, RPS25, RPS15, RPS19, RPS24, RPS21
